Paper: PMC13111610
Source: Rummagene, which extracts columns of genes from supplementary tables. Genes are given as human symbols even where the study used another organism, and not in the table's order.

Column: 41467_2026_70449_MOESM6_ESM.xlsx-2ab-Unnamed_18
Genes (1004): AARSD1 AATF ABCA2 ABCB10 ABCB6 ABHD6 ABLIM1 ABR ABTB2 ACAA1 ACAA2 ACADL ACADM ACADS ACO1 ACSS2 ACTN2 ACTR2 ACTR3 ACY1 ACYP2 ADD3 ADISSP ADNP ADSL AFDN AFG2A AFG2B AGAP1 AGPAT1 AHCTF1 AIP ALDH1A1 ALDH2 ALDH7A1 ALDH9A1 ALKBH5 ANK1 ANK2 ANKHD1 ANKRD13A ANKRD28 ANKRD44 ANPEP AP1S1 APEH API5 APOD APPL1 APPL2 APRT ARB2A ARHGAP18 ARHGAP30 ARHGAP5 ARHGDIB ARHGEF1 ARHGEF40 ARID1A ARID2 ARID4A ARL2 ARL8A ARPC2 ARPC5 ASAP1 ASCC3 ASH2L ASNS ASPH ASXL2 ATAD1 ATAD2B ATG3 ATL3 ATOX1 ATP5F1C ATP9A ATRX AXL B9D2 BAG2 BAHD1 BAP1 BBS7 BCL11B BCL2 BCLAF1 BKGD BLTP3B BMPR2 BOD1L1 BOP1 BRAT1 BRD1 BRD7 BRI3BP BRIX1 BRMS1 BTAF1 BTN3A3 C1orf198 C2orf76 C4orf33 C8orf33 CA3 CAB39 CAMK1 CAP1 CAPG CAPN1 CAPN7 CAPZA1 CASP1 CASP10 CASP3 CASP6 CAT CBFB CBX6 CBX8 CCDC106 CCDC117 CCDC134 CCDC51 CCNH CCT6B CD74 CD9 CDC42BPA CDC73 CDH13 CENPV CERT1 CGGBP1 CHD3 CHKB CHLSN CHTF18 CIAO3 CIAPIN1 CKM CLIC2 CLIP1 CLIP2 CLMN CLNS1A CLP1 CLUH CLVS2 CMPK1 CMSS1 CNDP2 CNOT1 CNRIP1 CORO1A CORO7 COX7A2 CPD CPE CPM CPQ CPSF1 CPSF3 CPSF7 CRABP1 CRABP2 CRELD1 CRNKL1 CRYZL1 CSE1L CSRP1 CSTA CSTF1 CSTF2 CSTF2T CSTF3 CTBP1 CTBP2 CTBS CTDSP1 CTNNBL1 CTSC CTSS CWC27 CXorf38 CYB5A CYBB CYP27A1 DAB2 DCLK1 DCP2 DCPH1 DCTD DCTPP1 DDAH1 DDR2 DDX20 DDX27 DDX31 DDX42 DDX50 DDX54 DHCR24 DHFR DHRS7 DHX15 DHX16 DHX33 DHX34 DHX37 DIMT1 DMAP1 DMTN DMXL2 DNAAF5 DNAJB12 DNAJB2 DNAJB6 DNAJC10 DNAJC2 DNAL4 DNM1 DNPH1 DOCK1 DOCK6 DOHH DPH2 DPP3 DPY19L3 DPY19L4 DPYD DPYSL4 DSC1 DSN1 DSP DTD1 DYNC2I2 EBF3 EDC4 EEF1A1 EEF1B2 EEF2 EFR3A EI24 EIF1AD EIF2D EIF2S2 EIF3A EIF3C EIF3K EIF4A2 EIF4EBP1 EIF4ENIF1 ELAC1 ELP3 EMG1 ENDOD1 ENO1 ENOPH1 ENPEP ENPP1 EPB41L3 EPB42 EPHA4 EPHB4 EPM2AIP1 ERF ERLEC1 ERMP1 ERO1A ERP29 ESF1 EVL EWSR1 EXOSC1 EXOSC10 EXOSC6 EXOSC8 EXOSC9 EZR FASTKD2 FBXL20 FBXO22 FBXO4 FCGR1A FDPS FDXR FEM1B FERMT2 FERMT3 FES FHL1 FIZ1 FKBP1A FKBP7 FLNC FNBP4 FNTA FTH1 FTL FTSJ3 FYCO1 FYTTD1 G3BP1 GALE GALK2 GALM GALNT11 GALNT2 GAR1 GBA1 GEMIN5 GEMIN8 GFPT1 GGA1 GGT5 GIMAP1 GIMAP4 GIMAP5 GLOD4 GLRX3 GLUL GLYR1 GMPPA GMPPB GNAZ GNB1L GNL3 GNPDA1 GON7 GP9 GPAT4 GPATCH1 GPCPD1 GPD1L GPN1 GPNMB GPRASP2 GPX3 GRB2 GRK5 GRWD1 GSS GSTA4 GTF2E2 GTF2I GTF3C4 H1-10 H1-5 H2AC7 H2BC1 H6PD HACD4 HAGH HARS1 HBA2 HBG1 HCFC1 HCLS1 HDAC1 HDAC5 HDGFL3 HECTD4 HELLS HERC5 HEXA HIKESHI HINT3 HK3 HLA-DPA1 HLA-DRA HLA-DRB1 HMBOX1 HMG20B HNRNPA0 HNRNPF HNRNPH1 HNRNPH3 HNRNPU HSDL2 HSPA12B HSPBP1 HTT HYCC1 HYI ICAM1 IDH1 IDH3A IDUA IFIT1 IFIT5 IGF2BP1 IGF2R IGSF21 IGSF8 IK IMP3 ING1 INPP1 INSR INTS1 INTS10 INTS4 INTS7 INTS8 INTS9 IPO11 IPO4 IPO5 IQGAP2 IRF2BP1 IRF2BPL ITGAM ITGB3 ITM2A ITM2C ITPR1 ITSN1 IVD JMY JPH1 JPT1 KANK2 KAT2A KAT6A KAT7 KCTD18 KDM3A KDM3B KDM4A KDM5C KDM6A KIF23 KIF2A KIN KMT2A KMT2D KRI1 KRT16 L3MBTL2 LACTB2 LAMTOR2 LAP3 LARP7 LAS1L LCP1 LETMD1 LGALS8 LGALS9 LIG1 LIG3 LIMCH1 LIMS1 LMCD1 LMNB1 LPCAT1 LRCH1 LRP1 LRP1B LRPAP1 LRRC20 LSAMP LTF LTV1 LUZP1 LYPLA2 LYZ MACROD1 MAD1L1 MAD2L1 MAEA MAFG MALT1 MAN2A1 MANBA MAOB MAPK14 MAPK7 MAT2A MATR3 MBIP MBTD1 MCM4 MCM7 MCU MDH1 ME1 MEAF6 MED1 MED12 MED24 METTL1 METTL16 MEX3A MFF MGST2 MICAL1 MIPEP MLLT3 MOCS2 MOCS3 MORC2 MORF4L2 MPHOSPH6 MPI MRC1 MRI1 MRPL18 MRPL9 MRPS15 MRPS24 MRPS27 MSANTD2 MSH2 MSH3 MST1 MT-ND5 MTA1 MTA2 MTDH MTHFD2 MTMR14 MTMR9 MTPAP MTX3 MVP MXRA7 MXRA8 MYBBP1A MYDGF MYL6B MYO1E MYO1F MYO1G MYO9B MYOF MYPN NAB2 NACC1 NADK NAGK NCAPD2 NCAPH NCEH1 NCF4 NCKAP1 NCSTN NDUFA13 NDUFA6 NDUFAF3 NDUFAF6 NDUFS1 NDUFS7 NEBL NEU1 NFATC3 NFIX NFU1 NHP2 NIPBL NLGN4X NMNAT3 NMRAL1 NNMT NOB1 NOC3L NOC4L NOL12 NOL6 NOL9 NOP14 NOP2 NOP53 NOTCH3 NPEPPS NPL NRDC NRM NRP1 NSA2 NSF NSL1 NT5C NTHL1 NUBP1 NUBP2 NUDCD1 NUDCD3 NUDT1 NUDT12 NUDT16 NUDT4 NUDT5 NUMA1 NUP107 NUP205 NUP88 NXF1 NXN OGFOD1 OGFR OLFML3 OPTN ORC4 OS9 OSBPL1A OVCA2 OXCT1 P3H3 PACSIN2 PAICS PAIP1 PAK2 PAN2 PANK4 PAPOLA PAPSS2 PARG PARP4 PARP9 PARVA PARVB PAX7 PBK PBRM1 PBXIP1 PCCA PCCB PCDH7 PCDH8 PCDHGC3 PCIF1 PCNA PCYT2 PDCD5 PDGFRB PDLIM5 PDS5A PECR PELP1 PEPD PES1 PEX19 PFAS PFKM PFN2 PGAP1 PGD PGK1 PGLS PHC1 PHC3 PHF23 PHGDH PIEZO1 PIGT PITRM1 PKLR PKM PKN1 PLCG1 PLEK PLEKHG4 PLPP3 PLTP PLXNB1 PLXND1 PMF1 PODXL POGZ POLA2 POLD1 POLD2 POLR1A POLR1E POLR1F POLR2E POLR3A PPA1 PPAT PPBP PPM1A PPM1B PPP1R18 PPP1R21 PPP1R3D PPP1R9A PPP2R2A PPP2R5D PPWD1 PRDM10 PREP PRKCB PRKDC PRKRIP1 PRMT1 PRP4K PRPF8 PRPSAP1 PRR12 PSAP PSIP1 PSMA7 PSMC3IP PSPC1 PSPH PTBP1 PTGFRN PTPRC PTPRS PTRHD1 PUS7 PWP2 PXN PYCARD PYGB PYGL QRICH1 R3HDM1 RAB32 RABGAP1L RABGGTA RABGGTB RAC1 RAF1 RALA RALYL RANBP1 RANBP2 RANBP6 RAP2A RAPH1 RASA3 RAVER1 RBM12B RBM22 RBM25 RBM34 RBM4 RBM45 RBP1 RCL1 RCOR1 RERE RETREG2 REXO2 RFC2 RFC3 RHEB RHOA RIF1 RIN1 RIN3 RIOX1 RNASET2 RNF123 RNF20 RPF1 RPF2 RPL31 RPL7L1 RPP30 RPRD1B RPS17 RPS19BP1 RPS6KA4 RRAS RRAS2 RRM2B RRP12 RRP8 RRS1 RSL24D1 RTF2 RUNX3 RUVBL2 RXRA S100A11 S100A8 SAAL1 SAE1 SAMD1 SASH1 SBF1 SCAF4 SCARB2 SCML2 SCP2 SCRN1 SEC24D SECTM1 SENP1 SETD1A SETD3 SETDB1 SF3B3 SFSWAP SH3KBP1 SHMT1 SIAE SIN3A SIPA1 SIRAL1 SIRPA SIRT1 SLC12A9 SLC25A33 SLC35B3 SLC39A10 SLC44A2 SLC9A6 SLFN11 SLX9 SMAD1 SMARCA2 SMARCAL1 SMARCC2 SMARCD3 SMC1A SMCHD1 SMPD1 SMPD4 SMS SND1 SNRNP40 SNX1 SNX21 SNX30 SNX7 SORBS2 SOX6 SP100 SPATA13 SPATA20 SPG7 SPHKAP SPIN1 SPR SPTA1 SPTAN1 SPTB SPTBN1 SPTBN2 SQOR SRBD1 SREK1 SRGAP2 SRM ST13 STAB1 STAG1 STAT1 STEAP1 STIP1 STK3 STK4 STRN3 STX6 STXBP1 SUB1 SUCLG2 SUGT1 SULT1A1 SUN1 SYK SYMPK SYNE2 SYNE3 SYNGR1 SYNJ1 SYPL1 TACC2 TAF1B TAF5 TAF6 TALDO1 TBCK TBK1 TBL3 TBP TCAF1 TCAIM TCERG1 TCF20 TCF25 TEAD1 TERF2 TEX10 TGM2 THAP11 THEM6 THOC1 THOC2 THOC3 THOP1 THY1 TIMM21 TLN1 TLN2 TMBIM1 TMBIM6 TMEM165 TMEM178B TMEM209 TMEM214 TMEM67 TMEM94 TMEM97 TMPO TMX4 TNFAIP2 TNS1 TOM1 TOP2A TOP2B TOR4A TP53BP1 TPR TPT1 TRA2A TRIM2 TRIM25 TRIM3 TRMT1 TRMT6 TRRAP TSEN2 TSKU TSPYL2 TSPYL5 TSR1 TTC27 TTLL12 TUBA8 TUBB1 TWF2 TXNDC12 TXNDC9 TYMP U2AF2 UAP1 UBA5 UBE2D3 UBE2H UBE2K UBE2R2 UBE2Z UCHL1 UGGT2 UGP2 UHRF2 UQCR10 USF1 USP22 USP34 USP9X UTP11 UTP14A UTP20 UTP25 UTRN VARS2 VAV1 VAV2 VCPIP1 VIRMA VPS13C VPS52 VRK3 WDFY3 WDR12 WDR36 WDR37 WDR44 WDR91 WFIKKN2 WHR1 WRN XAB2 XG XPC XPNPEP1 XPOT XYLB YARS1 YME1L1 YWHAQ ZBTB33 ZCCHC4 ZEB2 ZFR ZHX2 ZIC2 ZMIZ1 ZMYM2 ZMYND8 ZNF148 ZNF326 ZNF346 ZNF622 ZNF638 ZNF813 ZPR1

Column: 41467_2026_70449_MOESM6_ESM.xlsx-5d-Unnamed_66
Genes (1238): AACS AARSD1 AASDHPPT ABCB8 ABCD4 ABCF1 ABCF3 ABHD10 ABI2 ACAT1 ACBD6 ACIN1 ACLY ACO1 ACO2 ACOT13 ACOT8 ACSF3 ACSL3 ACTN4 ACTR1B ACYP2 ADAM10 ADD1 ADISSP ADPRH ADPRS ADRB3 ADSS2 AFF2 AFF4 AFG2A AFG2B AGK AGO2 AHSA1 AIP AK2 AKR1B1 AKT1S1 ALG6 ALOX5 ALOX5AP AMER2 AMFR AMPD2 ANGEL2 ANKRD28 ANKS1A ANP32A ANP32B ANXA3 ANXA7 AP2B1 AP3S1 APAF1 APBB1IP API5 APOB APOBR APOC2 APOH APOM ARAF ARCN1 ARF3 ARF4 ARFGAP2 ARFGEF1 ARG1 ARGLU1 ARHGDIB ARHGEF18 ARIH1 ARIH2 ARL6 ARPC1B ARPP19 ARRB2 ASCC1 ASCC2 ASF1B ASNS ATAT1 ATF7 ATG3 ATG4B ATG7 ATG9A ATIC ATN1 ATOX1 ATP2C1 ATP5F1B ATP5F1D ATP5ME ATP5PF ATP6V1D ATRN AZU1 B3GAT3 BABAM2 BAG6 BCKDHA BCL11B BCL2L13 BCL7C BCL9 BCLAF1 BCR BET1L BIRC6 BKGD BLOC1S3 BLTP3B BMPR2 BOD1 BOD1L1 BOLA2 BPHL BPNT1 BRAF BSCL2 BTAF1 BZW1 C11orf68 C11orf98 C12orf43 C1orf35 C2orf76 C5orf22 C5orf24 CACYBP CADM4 CALD1 CAMP CAMSAP2 CAP1 CAPN7 CAPNS1 CAPZA2 CASP14 CASP6 CASP8AP2 CAVIN3 CBLL1 CBX8 CCAR1 CCDC106 CCDC124 CCDC6 CCDC86 CCDC9 CCM2 CCNL1 CCT3 CCT4 CCT5 CCT8 CD276 CD74 CDC5L CDK2 CDK4 CDKN2AIP CDV3 CENPC CEP170 CEP41 CEP97 CEPT1 CERT1 CFDP1 CFL1 CGGBP1 CHAMP1 CHAT CHCHD3 CHCHD6 CHMP1B CHMP2A CHMP7 CHTOP CHUK CIAPIN1 CIRBP CIT CKAP5 CLINT1 CLIP1 CLPTM1 CLSTN1 CLTC CMBL CMPK1 CMTM3 CNOT1 CNOT11 CNOT12 CNOT2 CNOT3 CNOT6L COA3 COA6 COG4 COPA COPB1 COPB2 COPG2 COPS5 COPS6 CORO1A CORO7 COX16 COX6C COXFA4 CPSF1 CREB1 CRIP1 CRIP2 CRKL CROCC CSE1L CSK CSTF2 CTNNA1 CTPS1 CTSB CTSD CTSG CTSZ CTTN CUL4B CUL5 CUTC CWC15 CYBA CYBB CYCS CYRIB CYTH4 D2HGDH DAB2 DAD1 DAPK1 DAZAP1 DBI DBR1 DCAF5 DCK DCTN1 DCUN1D1 DDB1 DDRGK1 DDX17 DDX28 DDX42 DDX6 DEF6 DEK DENR DERL2 DFFA DFFB DHRS7 DHX15 DHX29 DHX36 DHX9 DIAPH1 DIDO1 DIS3L2 DLD DMXL1 DNAJA1 DNAJB1 DNAJB4 DNAJC3 DNAJC8 DNASE2 DNPH1 DOCK11 DOCK2 DOLPP1 DPF3 DPP8 DPY30 DPYSL2 DRAP1 DRG2 DSG1 DSP DSTN DTX3 DUSP12 DYNC1H1 DYNC1I2 DYNC1LI1 DYNC1LI2 DYRK1A DYSF ECHDC1 ECHS1 ECPAS EDC3 EDF1 EEA1 EEF1A1 EEF1A2 EEF1B2 EEF1G EGR2 EHD2 EIF1AD EIF2B1 EIF2S3 EIF3E EIF3J EIF3L EIF4A2 EIF4B EIF4G2 EIF4H EIF5 EIF5A EIF5B ELMO1 ELP1 EMD ENAH ENO2 ENSA EPAS1 EPG5 ERAL1 ERF ERG28 ERO1A ESS2 ETF1 ETFRF1 ETNK1 EWSR1 EXOC4 EXOC8 EXOSC10 EXOSC6 FABP4 FAF1 FAHD1 FAHD2A FAM234A FAM8A1 FARS2 FASN FAU FBXO21 FBXO28 FEN1 FIP1L1 FKBP3 FKBP4 FKBP8 FLCN FLG2 FMR1 FNBP4 FNTA FRYL FUBP1 FXN FXR2 FYTTD1 GABPA GABPB2 GAK GALK1 GANAB GATAD2B GATD3 GBA1 GBE1 GCA GCFC2 GCN1 GDI1 GDPGP1 GET3 GET4 GFAP GGA2 GJA1 GK GLB1 GLIPR2 GLMN GLOD4 GLYATL1 GLYR1 GMEB2 GMFG GNG10 GNL1 GOLGA5 GOLPH3L GOT2 GPAA1 GPALPP1 GPATCH1 GPATCH8 GPN3 GPSM3 GPX3 GRB2 GRK2 GRWD1 GSK3B GSPT1 GSS GSTA4 GSTP1 GTF2A1 GTF2F1 GTF2I GTF3C3 GTPBP6 H1-0 H2AC7 H3-7 H4C1 HABP4 HACE1 HARS1 HAUS6 HAX1 HBG1 HCCS HCFC1 HDAC6 HDDC3 HDGFL2 HEXIM1 HGS HIBADH HK3 HLA-B HLA-DRA HLA-DRB1 HMBOX1 HMG20A HMGB2 HMGN5 HNRNPAB HNRNPH3 HNRNPK HNRNPUL1 HNRNPUL2 HP1BP3 HSD17B10 HSD17B4 HSDL2 HSP90AB1 HUWE1 HVCN1 IAH1 IARS1 IDH2 IDH3G IGFALS IGLL5 IKBKB ILF2 ILF3 ILK ILKAP IMMT IMPDH2 INA INIP INPP5J INPPL1 INTS14 INTS5 IP6K1 IPO11 IPO7 IPO9 IRF2BP1 IRS1 ITGA1 ITGAM ITGB2 ITGB5 ITM2A ITPA JAKMIP2 JPT1 JPT2 KAT2A KBTBD2 KCNAB2 KCTD15 KCTD18 KDM3B KHDRBS3 KHSRP KIF5B KLHL22 KPNA4 KPNB1 KRT10 KRT16 KRT2 KRT5 KRT6A KRT6B KRT78 KRT9 L3MBTL3 LAMTOR3 LANCL2 LARP1 LARP7 LARS1 LASP1 LBP LCN2 LCP1 LDHB LEMD2 LIG1 LIMA1 LINGO1 LMAN1 LMNA LMNB2 LPP LRG1 LRRC14 LRRC47 LSM1 LSM14A LSM14B LSM3 LSM4 LSM6 LTF LTN1 LUC7L3 LXN LYPLAL1 LYZ LZIC MAGED1 MALT1 MAN2C1 MAP2K2 MAP3K20 MAP3K7 MAP4 MAPK9 MAPRE1 MAPRE2 MAPT MAT2A MBD2 MBIP MCL1 MCM5 MCM6 MCM7 MCMBP MCRIP1 MCTS1 MDH1 ME1 ME3 MECP2 MED15 MED6 MEF2D METTL3 MGAT1 MGST2 MIA2 MKLN1 MNDA MOB1A MOGS MON2 MPO MRC1 MRPL14 MRPL32 MRPL37 MRPL40 MRPL45 MRPL46 MRPL47 MRPL57 MRPL58 MRPS15 MRPS21 MRPS33 MRRF MRTFB MSL1 MST1 MT-CO2 MTDH MTERF4 MTFR1L MTHFD1 MTMR1 MTMR12 MTSS2 MXRA7 MYO1F MYO1G MYO9B NAA20 NAA25 NAA35 NAMPT NAP1L1 NAP1L4 NARS1 NAXE NCAPG NCBP3 NCF2 NCF4 NCKAP1 NCKIPSD NCOA5 NCOR1 NDRG3 NDUFA13 NDUFAF2 NDUFB2 NDUFB8 NDUFS4 NDUFS6 NDUFS8 NDUFV1 NEDD8 NELFA NELFB NELFE NEMP1 NENF NEU1 NF1 NFIA NFS1 NFYA NHERF2 NHP2 NIPSNAP2 NIPSNAP3A NKX2-2 NMD3 NOA1 NOP16 NPEPL1 NPEPPS NPTN NRBP1 NSFL1C NTMT1 NTPCR NUBP1 NUBP2 NUCKS1 NUDT16L1 NUDT21 NUDT5 NUMA1 NUP107 NUP153 NUP210L NUP35 NUP42 NUP50 OCIAD1 ODR4 OLA1 OSGEP OTUB1 OXA1L OXSR1 PACS1 PAFAH1B1 PAIP1 PAK2 PALM PANK4 PAPOLA PARK7 PASK PATL1 PAXX PBK PCBP1 PCF11 PCNP PDAP1 PDCD10 PDCD5 PDCD6IP PDIA3 PDPR PDS5A PEBP1 PELP1 PEX26 PEX5 PFAS PFDN1 PFKL PFKM PFKP PHACTR4 PHAX PHC2 PHC3 PHF21A PHF23 PHF3 PHF5A PHGDH PHRF1 PI4KB PIBF1 PIGK PIK3C3 PIK3CD PIK3R1 PIP4K2B PITPNB PKN1 PLA2G15 PLA2G4C PLAA PLBD1 PLCL2 PLD2 PLD3 PLOD1 PLOD2 PLOD3 PLPP6 PLTP PLXNB1 PML PMVK PNISR PNN POLD1 POLD2 POLDIP3 POLR1C POLR1D POLR1G POLR2A POLR2B POLR2C POLR2D POLR2E POLR2G POLR2M POLR3A POLR3B POLR3D PPIE PPIP5K2 PPME1 PPP1CC PPP1R14B PPP1R1A PPP1R3D PPP1R8 PPP1R9B PPP2R1A PPP2R5E PPP3CA PPP4R3A PPP6C PPP6R2 PPP6R3 PQBP1 PRCC PRDX1 PRDX3 PRDX5 PREP PRKAA1 PRKAG1 PRKCD PRKCI PRKD2 PRKDC PRKRIP1 PRMT1 PRNP PROZ PRPF3 PRPF40A PRR12 PRRC2A PRRC2B PRRC2C PRTN3 PRXL2A PSAP PSMA3 PSMA4 PSMA5 PSMA7 PSMB2 PSMB3 PSMB5 PSMB6 PSMB8 PSMC3 PSMC6 PSMD11 PSMD2 PSMD3 PSMD4 PSMD6 PSMD8 PSMG3 PSPC1 PTBP1 PTPN11 PTPRC PTPRE PTPRJ PTX3 PUF60 PUM2 PURA PUS1 PUS10 PXN PYGL PYM1 QDPR QPCTL QRICH1 QTRT2 RAB11FIP5 RAB14 RAB1A RAB1B RAB21 RAB27A RAB2B RAB32 RAB3GAP1 RAB3GAP2 RAB5A RABGAP1 RABIF RABL6 RAF1 RAMAC RAN RAP2A RARS1 RAVER1 RBBP5 RBBP6 RBBP7 RBM12 RBM14 RBM15 RBM15B RBM26 RBM27 RBM33 RBM42 RBM8A RBMX RBMXL1 RC3H1 RDH13 REEP5 RELA RENBP REPS1 REXO2 RFXAP RHEB RHOA RHOC RHOG RIC8A RING1 RIOX1 RIOX2 RLIM RMDN2 RMDN3 RNASE4 RNF123 RNF169 RNPC3 RPA3 RPL10A RPL11 RPL13 RPL13A RPL17 RPL18 RPL27A RPL3 RPL32 RPL34 RPL35 RPL35A RPL36 RPL4 RPL5 RPL7 RPLP0 RPP30 RPRD1A RPRD2 RPS10 RPS11 RPS12 RPS14 RPS19 RPS21 RPS23 RPS25 RPS28 RPS3A RPS6KA1 RPS6KA3 RPS7 RPUSD3 RRAGA RRAGC RRM1 RTF1 RTN3 RTN4 RUFY1 RUVBL1 RUVBL2 RXRB S100A11 S100A4 S100A8 S100A9 SAAL1 SAFB SAFB2 SAP18 SAP30BP SARNP SCAMP2 SCAMP3 SCO1 SCO2 SDAD1 SDE2 SEC24C SEC31A SEC61B SECISBP2 SELENOH SELENOP SEPHS1 SEPHS2 SEPTIN8 SERBP1 SERPINA10 SERPINB1 SET SETDB1 SF3A1 SF3A3 SFXN1 SGF29 SGK3 SGTA SH3BGRL SHMT1 SKIC2 SKP1 SLAIN2 SLC16A3 SLC17A8 SLC25A20 SLC25A3 SLC30A7 SLC35B2 SLC39A11 SLC49A4 SLF1 SLIRP SLK SLTM SLX9 SMAD2 SMAP1 SMARCC2 SMARCD2 SMC2 SMG8 SMNDC1 SMS SNRNP200 SNRNP27 SNRPA SNRPB SNRPB2 SNU13 SNX27 SNX30 SNX5 SORBS3 SP3 SPAG7 SPCS3 SPEN SPG7 SPICE1 SPIN1 SPPL2B SPTAN1 SRC SREK1 SRI SRM SRP14 SRP68 SRPK1 SRRM2 SRRT SRSF1 SRSF10 SRSF2 SRSF5 SRSF6 SRSF7 ST13 STAMBP STARD7 STAU1 STK10 STK38 STMN1 STX12 STX16 STX17 STX5 STX8 SUPT7L SURF4 SYF2 SYK SYNCRIP SYNPO SYNRG SYVN1 TAF2 TAF3 TAF6 TAGLN TBC1D1 TBC1D10B TBC1D13 TBC1D5 TBCA TBCEL TBL2 TBPL1 TCF20 TCIRG1 TCOF1 TCP1 TCP11L1 TDRD3 TEX264 TFCP2 TFG THEMIS2 THG1L THOC3 THOC6 THRAP3 TIMM8A TIMMDC1 TKT TMA16 TMED7 TMEM160 TMEM192 TMEM59 TMEM63B TMEM65 TMEM70 TMF1 TMPO TMX1 TNFAIP2 TNPO1 TNPO3 TOM1L1 TOMM22 TOMM34 TOMM40 TOP3B TOR1AIP1 TP53BP1 TPI1 TPM2 TPM3 TPP1 TPR TPRKB TRA2B TRAPPC11 TRAPPC3 TRAPPC4 TRAPPC6B TRAPPC8 TRIR TRMT112 TRMT6 TRNT1 TSEN2 TSN TTC9C TTF2 TTLL12 TUBA4A TUBB TUBB6 TUBGCP2 TUBGCP4 TXNDC17 TXNL1 U2AF2 UBA1 UBAC2 UBB UBE2A UBE2B UBE2D3 UBE2H UBE2J1 UBE2J2 UBE3A UBE4A UBE4B UBFD1 UBQLN1 UBR4 UBR5 UBR7 UBXN4 UBXN7 UCHL5 UFD1 UMPS UNC119B UNC45A UPF1 UQCRC1 UROD USP14 USP19 USP24 USP36 USP39 USP47 USP48 USP5 USP7 USP8 USP9X VAMP3 VAPB VCP VDAC2 VIM VIPAS39 VPS29 VPS33B VPS36 VPS4B VPS72 WAPL WARS1 WAS WASF2 WASHC2C WBP11 WDR5 WDR77 WDR82 WIPF2 WIPI2 WNK1 XPO1 XPO4 XPO7 XPOT YARS1 YARS2 YBX1 YES1 YIPF4 YTHDC1 YTHDC2 YWHAB YWHAH YWHAQ ZC3H14 ZC3H4 ZC3HAV1L ZCCHC8 ZDHHC21 ZDHHC5 ZFP91 ZFR ZNF207 ZNF324 ZNF326 ZNF451 ZNF503 ZNF579
